Paper: PMC9475249
Source: Rummagene, which extracts columns of genes from supplementary tables. Genes are given as human symbols even where the study used another organism, and not in the table's order.

Column: ccr-22-1618_supplementary_tables_s1-_s16_suppts16.xlsx-Suppl_Table_S2-Unnamed_27; ccr-22-1618_supplementary_tables_s1-_s16_suppts16.xlsx-Suppl_Table_S2-Unnamed_54; ccr-22-1618_supplementary_tables_s1-_s16_suppts16.xlsx-Suppl_Table_S4-Supplementary_Table_S4_Signature_genes_in_the_AFG16_and_AFG5_signatures
Caption: Click here for additional data file
Genes (16): CCND3, SMARCB1, UROD, LIPT1, MRPS22, NUDCD3, DDX41, OGDH, DPH5, PDSS2, GPX4, ARID1A, MED9, FTSJ3, PPCDC, MAU2

Column: ccr-22-1618_supplementary_tables_s1-_s16_suppts16.xlsx-Suppl_Table_S3-Supplementary_Table_S3_AML_fitness_genes_N_280
Caption: Click here for additional data file
Genes (280): DPY30, MRPS26, NMT1, TOMM20, DAXX, DTYMK, SNAPC2, MED24, RPL32, GSS, PPCS, PFAS, MRPS22, MRPL28, MEAF6, SMC3, PRMT5, PDSS1, SDHC, RARS2, PFN1, CARS2, PPCDC, TRIAP1, WDR36, SLC38A2, EMC1, COQ2, STAG2, SF3B4, PAGR1, GMPS, ACTR5, DPH6, FTSJ3, CDS2, TRPM7, ARID1A, PPAT, MRPL43, THOC7, NFYC, GCLC, ATP1B3, LDB1, MED9, XRN2, TRIM28, SMG7, INTS4, METTL1, MED21, PDSS2, SUPT5H, LIPT2, MRPS6, ILF2, CHD8, MRPL41, LIAS, DHX33, CDK6, LMO2, MIOS, SEPSECS, DPH5, KAT5, MRPL34, ROMO1, NOL6, FAM50A, PI4KB, CBFB, UMPS, TOMM22, MRPL48, DHPS, TAF6, EXOSC4, CDAN1, TADA1, WDR1, GATA2, SMARCB1, RPL27, CCND3, TRAPPC4, MRPL3, WDR74, DDX41, TRA2B, PGM3, CDK7, CACTIN, FANCD2, ISCA2, WDR4, DUT, CAD, WDR24, FDPS, RIOK1, NDUFB6, CDCA8, MED12, STK11, ESF1, PPIL1, NUP88, ALAD, WDR77, COA5, GFPT1, AHCY, SMC2, RPL4, SEPHS2, CTR9, MAT2A, TSLIG3B, DNLZ, SDHB, CHMP2A, ANKRD11, MARS2, DARS2, SDHA, MTG1, MRPS24, ITPK1, KMT2A, COX15, ERAL1, COX4I1, TIMM23, RAD1, TAF6L, CHMP4B, MRPS27, IPO7, NOP16, SPI1, DAD1, PET117, DLD, TUBB, FPGS, CINP, RRM2, DLST, GPN2, VMA12, SMARCC1, UQCRFS1, NAMPT, ALG2, TINF2, GINS2, MVK, PDCD2, RTF1, MVD, SAP18, IPPK, COQ6, FARS2, SLC7A6OS, TAMM41, ATP6AP2, EIF5A, PAICS, PGD, NGRN, MSTO1, MED23, TPT1, MED22, COX11, EMC7, TYMS, SMARCD1, MRPS18B, DYNLL1, MRPS11, MED15, KCNQ5, MCM3AP, EXOSC8, SMC1A, ESPL1, TSR1, MASTL, U2SURP, DPF2, MYC, DNM2, TFRC, YTHDC1, POP5, CLTC, EEFSEC, CTCF, ADSL, COG4, TMX2, YARS2, GART, UQCRC1, UQCRC2, TEN1, KMT2D, ATP6AP1, LIG3, PSMB6, HEMK2, MAU2, MTHFD1, SP1, RBBP5, SDHD, SUPT4H1, SCO1, PRIM1, DHX36, MRPS23, FASTKD5, MRPS30, COX10, MRPL4, FBXW11, GPX4, EIF4G2, CHORDC1, MRPL40, FDX1, POLR2C, UROD, RFK, YME1L1, MCL1, SNAPC5, ZNF574, YBEY, DHODH, NUDCD3, RHOA, KDSR, CDT1, SAP30BP, OGDH, HSD17B10, ATP6V1G1, SNRNP40, COX20, SCO2, CTPS1, CPSF4, CSTF1, HUWE1, MRPL10, MYBL2, MRPS16, CMIP, MRPL42, RPL38, SPTSSA, EXOSC7, YRDC, RUNX1, DROSHA, KEAP1, PIAS4, RAD9A, WDR82, HUS1, ZMYND8, POLR3H, LIPT1, CSF2RB, COA6

Column: ccr-22-1618_supplementary_tables_s1-_s16_suppts16.xlsx-Supp_Table_S16-Unnamed_4
Caption: Click here for additional data file
Genes (1076): TRH, PAWR, CARD19, FMOD, TCF23, CNTNAP3B, HK3, CALD1, EPCIP, APOA2, KIR3DL2, TGM5, LGALS3, ADGRL2, QPCT, PCDH10, FHAD1, H1-2, LIPN, RANBP3L, FAM186B, CCND3, ICAM1, GDA, FKBP1B, SPP1, RAB31, COL26A1, NCR2, PCSK9, CEACAM8, GNG8, VSTM4, GPA33, EGR2, TRIM15, FOSL1, PLA2R1, GCGR, PRCD, ADGRG3, TBX18, TNR, BCL2L15, FBXW10B, ITGB3, CHODL, GLIPR2, GJA4, BASP1, RD3, FGFR3, BEX2, TAS2R3, PTPRK, NAP1L3, PDZRN4, OTOGL, APOBEC3A, TFCP2L1, CACNG4, TMEM176B, FCN2, TUBA4A, PNOC, RAP1GAP, STX1A, FHL2, TCP11, PDE6H, C1orf141, CSF1, FRK, GLI3, ABCC8, GOLGA6A, SUSD4, KRABD1, CYP1A1, ITGAM, PLSCR4, VSIG2, CNTNAP3, AHRR, FN1, LGALSL, F12, WLS, PLIN2, SPX, NIBAN2, SORT1, FPR2, MMP8, SGK1, CYSTM1, VSIR, BEND7, SDC4, AVP, C11orf96, PGLYRP1, CLU, TNNI2, CEACAM1, GALNT18, ZNF488, TAS2R5, CXCL6, LY96, GRN, CXCL5, LRRK2, VWF, KRT23, SLC2A3, PF4V1, CREB3L3, CFAP47, CLEC6A, RIMBP3, FAM20A, FIGN, AQP10, NINJ1, FXYD3, S100A6, C1orf210, SV2B, CCM2L, F5, ZNF208, KCNN2, ACVR2A, SLC30A4-AS1, COL14A1, IDO2, IRGC, TSPAN2, CPS1, PDGFA, PKD2L1, MYBPHL, DDIT4L, LILRB3, IL18RAP, FHL1, E2F2, ANO2, GSX1, CAMK1, GCH1, DNM3, TMEM38A, STX11, MASP1, KCNH7, C5AR1, NAMPT, PCSK6, MSS51, CDHR1, CCDC83, SSC5D, IGLL1, EGF, ENTREP2, MPP7, IER3, FFAR3, PACSIN1, MAB21L4, CHI3L1, LCN8, SMKR1, DTX4, TCEAL5, EFR3B, CD2, CD80, TREM1, RRAS, EGFL6, SLC37A3, NFIA, OLFML2A, CD40, CHST8, FFAR1, FCAR, DLL3, MYH6, FIBCD1, SYNE1, B4GALNT3, DYSF, DES, F2RL3, PLK3, AP5B1, BCL6, NCF2, GDF15, RHEX, CCL2, NPR1, SCD, ARHGEF28, GNAZ, ARFGEF3, JDP2, MPDZ, KLF2, FCGR3B, TRO, TMEM273, CFAP46, ARHGAP29, HSPB6, ARG1, CPAMD8, NEBL, ALB, MYH11, CRISP2, SLC10A2, ALOX5AP, ENTHD1, MYO7A, DEFA4, BMP8B, FRAS1, MYEOV, TSPAN18, ADGRE3, GP5, CDH15, TMPRSS11D, CNR1, DKK1, ATP10B, CYP11A1, INHBA, CCDC170, TEAD3, BPI, FBXW10, CD274, CCL4L1, FAM135B, SERPINB2, TMTC1, CAVIN3, PDE11A, FOXB1, KCNN1, CADM2, MUSTN1, KCNV2, DEFA1B, HMCN1, SOFU1, HPR, IFI30, RBP4, FAM186A, GPR35, CDKN1A, CEACAM3, PNPLA1, NKX3-2, CCNB3, MPIG6B, LRRC8E, PC, ASIP, OLFM1, TG, BMP6, DGAT2, SEMG1, NMRK2, FOXJ1, UNC5A, CSRNP3, KANK3, PLA2G1B, LBP, ARHGAP6, TYRO3, SYCE1, TAL1, PPBP, LYPD6, CFHR3, FER1L6, ITGA2B, LY6G6D, STARD4, KCNJ15, C11orf91, KCNJ11, SEMA3G, CFI, PLAAT5, CSMD2, HEMGN, MSR1, PELI3, WDR72, COL4A1, KDM4D, CNN3, S100P, PCDH15, CHRNA6, FCER1G, SLC9A9, ADH6, TMEM40, SLC22A1, PCDHGA12, SPOCD1, CTSD, VDR, C1QA, PDLIM7, GJA1, AKAP19, ADGRF1, IL15, OLFM4, PROS1, CRISP3, PCBP3, SPINK7, MAB21L3, ALPK3, TMEM72, FLT4, IFNB1, RAB11FIP5, MRAP, C1QTNF4, RAG1, CXCL16, OPTN, COL16A1, ITGA1, PRPH, NXPH3, SLC35D3, NCKAP1, SLC38A4, CDA, DEFA1, VIT, DPEP3, FCN1, UGT2B11, LTF, VNN2, PNMT, PCSK5, SESN2, MFAP2, EDN1, SMAD7, FAM124A, CD226, KCNK5, PLEK2, DEFA3, HCAR2, C8orf88, CSNK2B, TNFAIP6, GRHL1, ABHD17C, ALOX5, CORO7-PAM16, ABCC3, CGN, CDH1, P2RX5, SH3BP5, KCNS1, SCN3A, CYP19A1, PLPP4, MYT1L, DEFA6, TSHB, SERPINB10, IGF2R, ZC3H12A, CCL3L3, BLVRA, PLEKHG3, JAM2, CDC42EP3, GALNT3, TAFA2, EXT1, NMNAT2, SYT17, THBD, TMEM98, GABBR1, MGAM, GXYLT2, RAB25, ENPP2, KLK1, HLA-F, PTX4, LIMCH1, IFITM10, ESPNL, MMP25, PRKG1, ASAH2B, MARCKS, IL17RD, DNAJB5, PYY, LSP1, CYP2E1, EFHD2, BDNF, MECOM, COL6A6, NAP1L2, SPSB1, RAMP3, PADI4, TSPAN6, MEGF10, ACKR2, HSPA6, S100A16, PCDHGA1, LURAP1L, CXCL2, SYT6, EXOC3L4, ST18, CADM1, NOVA1, MSC, RSPO4, GPX3, IDO1, KLF5, SHISAL1, FGR, SNX18, GLT1D1, SPACA6, PTGS2, CD300E, NWD1, TMEM179, RYR2, PPP1R1C, ZDBF2, UBE2QL1, PLXNA2, RIMBP3B, CYP2J2, ADORA2A, RETN, G0S2, CEBPB, EML6, CREB5, TMEM238L, SLC27A6, TSPEAR, EMP2, ACP3, PPP1R9A, CD52, IFITM2, TSPAN15, SOAT2, IGF2, FAM151B, CCDC148, GP9, ZFP92, CD200R1, DGKH, SLC6A7, DUSP4, CCDC42, GRM1, PRUNE2, ARAP3, HEG1, SLC35E4, GBP7, RGL4, LINGO4, S1PR3, H1-5, CLDN5, PPFIA4, IL7, CYP4F3, ZNF462, SAT1, LRP2, LILRA5, RASSF10, PLIN5, NDNF, SLC14A1, RARRES2, ONECUT2, HMX3, PTGER3, ERICH3, GLI2, SLC44A5, SAA2, FAM47E, MYEF2, ENTPD3, SLC7A11, NOG, ZFPM2, MCEMP1, CD24, NFIB, ZNF483, VEGFC, LRRC4, S100A8, GATM, TMEM45A, TRIM40, RNF19B, NUDT10, ZDHHC19, DOK7, CD200R1L, PLPP3, ULBP2, HBEGF, SCML1, LMTK1, TNFRSF10C, CR1L, MME, INMT, CFAP45, ALDOC, PBX1, GRAP2, ADM, EPSTI1, MEDAG, CLEC2L, COPZ2, TMEM139, TNNT1, SACK1A, PGF, TDRD5, KCNH3, MXD1, HFE, CPNE3, HTRA4, PLA2G2C, FOXL1, SLC34A1, CDKN2D, COL18A1, TMEM132D, STAG3, RASD1, LRG1, NECAB2, MUSK, PLPPR4, PIM1, FCAMR, GPR12, DPP4, LRCH2, HLA-DQA2, GSDME, PLAG1, FOLR3, ALDH1A1, SDR42E1, MFSD2A, LAMB4, RIPK4, AP3B2, GDF10, EYA1, RGL3, NRXN1, GBP1, LILRA4, RET, RNASE3, OXCT2, MUCL1, PFKFB3, TPO, GFAP, CEACAM6, WDR86, DNAH8, H1-3, OR6N2, PRDM5, RGS6, LCN2, HRH2, IL1R2, BCL2A1, ITGB4, LY6G6F, FAM241A, DLGAP2, BATF3, TPD52L1, KCNQ1, TCEAL2, CALHM5, A4GALT, BTNL3, RUNX1T1, NRP2, KRT7, ADAM9, PLCB4, PDGFB, GUCY2D, ID1, SLC22A17, OR52W1, SFRP4, TRPV5, TMEM92, FGF16, FREM1, TMEM272, ANKRD35, PECR, PF4, MAP2, S100A4, KLHL33, APLN, C8orf48, RBM11, DMRTC2, ISL2, FAM180B, H1-0, COL4A6, RORB, BHLHE41, TMEM89, WNT11, RNASE10, RELN, PKHD1L1, PLSCR2, NKG7, CARD14, HOXB8, CDC14C, VIP, STON1, TNFAIP2, TXLNB, DDX43, TEK, CLCF1, LYPD4, RASAL1, GPR45, MT1G, RSPO2, CDC42BPA, SOD2, RAB3B, MAP3K15, CDK15, SHD, RAB19, FKBP10, IL1RN, SCIN, LRRC32, NRGN, PIGR, RAB7B, KCNH8, IFITM3, UNC5C, RNASE2, RAI14, CMTM2, LILRA6, WDFY3, DRC1, KLRG2, TAS2R4, INAVA, PCSK1N, RCAN2, IL3, ERVW-1, SLC6A9, ST14, CERS1, POSTN, SLC26A11, FPR1, CACNA2D2, S100A5, PCGF2, TUBB1, PTGIS, OASL, SYTL3, ABCA13, ACE, CREG2, NUAK2, CRISPLD2, FGF18, KIAA0319, MYL9, NECAB1, FEZ1, LRP2BP, SULT4A1, COXFA4L3, NIPAL4, PRKCA, RRAS2, HIF3A, PMM1, SIRPB1, ASAH2, MACROD2, PANX3, SLCO2A1, CD83, CPNE4, RHOU, IGLON5, PHYHIP, ENKUR, COLEC12, LIF, LGSN, KCTD19, NPL, ZNF469, C4orf50, ASCL3, THBS4, FAM170A, CMTM5, HTRA1, CXCL1, UPB1, IFI27, SSTR3, SMPDL3A, CDH13, ACOX2, CYP1B1, CFAP161, TRMT9B, RGS9BP, HP, ENTREP1, CYP4F22, JAZF1, CHST1, FFAR2, NRCAM, NFKBIA, MYH10, MBOAT2, GAS1, ANKRD18A, KIF1A, PLAUR, ATP2B2, TPM1, AGMO, SALL2, GP6, SVIP, CLEC4E, RLN1, CTSE, ZSCAN1, CLEC1A, TMEM170B, MEIOB, CTTNBP2, KALRN, TMPRSS11F, NPBWR1, HTR2A, LPAR4, SOX11, MYO10, DNAH3, BMP4, HPSE, SLC7A3, DSCAML1, GREM2, PCDHGB3, ADGRB3, ZBP1, MTCL3, GLRA2, TRAT1, FAT3, CALB2, LAMC1, MMP9, ZNF843, LILRB2, CHRNA5, WASF3, RTN1, MYLK, SYT1, GAS2L2, NPAS3, TXNDC2, TNFSF11, PROK2, JPH1, CXCL8, FXYD2, SYNM, C5AR2, PRAME, RGS16, CCIN, CTSH, ATP2C2, SLITRK1, OSM, UCHL1, DOK6, LIPH, HGD, POU4F1, OLAH, PSTPIP1, GASK1B, TMCC2, SRGN, NCF1, CPVL, S100A12, PADI2, PTX3, XKR6, ST8SIA1, TREML2, ACOXL, NES, CHST2, TCN1, NRXN3, TMEM63C, PSMA2, CLDN19, ADH1A, CDH26, IL2RA, DOK5, RBP2, CLSTN2, ODAD2, ESR2, ECE1, TBL1Y, PLEKHG5, BEX1, COL6A2, KCTD17, ZNF610, GJB6, REM1, MUC4, CXCR1, FAM221B, FCGR2A, TRIM75, AQP9, CEACAM5, NTSR1, CR1, H1-7, CFAP61, BTNL8, TMEM176A, GIPC2, CTTN, PGAP4, CLEC4G, CDH5, BDKRB2, CLPSL2, TNFRSF1B, APOL4, TRPM6, HCAR3, UGT2B28, PHGR1, FCER2, UTS2, SAMD12, STAC, PCOLCE2, LCE5A, GPR84, PI3, DGKI, LFNG, TRPV4, GPR152, PLBD1, FRMD3, SYNGR3, SLPI, CABP5, PCDHGA6, SSPN, SPSB4, NLRP12, SDK1, IL19, ECSCR, CCL3, APBB1, PIWIL3, CA2, RIMBP3C, CLEC1B, LYZ, ATP1A4, KIAA1210, GAS2L1, AJAP1, ZNF705A, KRT81, RAB20, CCL1, OR10H1, BHLHE22, TRPV6, CTAGE4, GPR160, GYG1, CHIT1, LYPD6B, TP63, HOXB9, MYCT1, IGSF21, C6orf58, RRM2, PTGES, SPDEF, KLRC1, NR6A1, CLEC4D, PHLDA2, NKAIN2, BEX5, MMP27, LOXL1, CEP112, CKAP4, CLEC7A, SRGAP3, MEST, C1QTNF9B, TGM3, PLOD2, TNF, IGSF3, ALPL, IGDCC4, ST6GAL2, ACSL1, DENND2C, UGCG, CAMK2D, TGM2, ID2, SIGLEC5, PCLO, ANXA3, PRRT2, AQP3, FHIP1A, TENM4, OR56B2, OR52N2, CUX2, GPR63, TMEM158, STUM, LILRB5, PDE3A, IL1R1, CACNG8, DAPK2, RNF152, SLC11A1, KAZN, PIP4P2, ITPRIP, PPP4R4, UPP1, CTSG, SYDE2, PRLR, LOX, TUBA4B, UMODL1, SYTL5, FAT4, FLNC, TREML1, ALDH2, HLF, NEDD4L, PPEF1, MAFB, S100A9, CORO2A, SEMA3A, RORC, NDUFA7, LPAR3, WFDC2, H2AC25, CIBAR1, RPH3A, MFAP3L, BST1, C19orf38, CPE, DYNAP, CYP8B1, SLC44A4, ACY3, KCNMA1, DHCR7, ARNT2, RBFOX3, TUBB2A, WDR64
